Source: Rummagene, which extracts columns of genes from supplementary tables. Genes are given as human symbols even where the study used another organism, and not in the table's order.

Genes (8): ERO1A, IL2RB, PIK3R2, STK4, MAPK10, CXCL13, MX1, CCL17
Column: KVIR_16_2507197.nxml-Table_2-Target

Genes (6): P3H2, ATP5MJ, TXNDC5, IRF1, PRDX4, EDEM3
Column: KVIR_16_2507197.nxml-Table_6-Gene_id

Paper: PMC12150608
